Gene lists read by software from the paper's tables and supplementary files (Rummagene). Names were converted to human gene symbols, whatever the organism studied; row order is not kept.

Genes (15): CDK1 FGFR1 GSK3B HDAC2 KAT6A MAPK1 MED1 MTOR NBN PTK2 SIRT1 SMAD1 SMAD3 TCF7L2 TGFBR1
Column: srep38988-s6.xls-S8_CurationOfTop15_Detailed-Supplementary_Table_8_Curation_of_top_15_CARNAF_driver_gene_predictions_not_included_in_training_set_drivers
Caption: Supplementary Dataset 8

Genes (30): ALK APC ARID1A ARID1B ARID2 ATM ATRX BCOR BRCA1 BRCA2 CIC CREBBP CSMD1 DNMT1 EP300 FAT1 KDM5C KMT2C KMT2D MED12 NCOR1 NF1 NOTCH1 NOTCH2 PBRM1 SETBP1 SETD2 SMARCA4 TET2 TSC2
Column: srep38988.nxml--Symbol
Caption: set (P = 8.56 × 10−6, hypergeometric test using the 30 largest driver proteins) (**Table 2**)  Large driver proteins are encoded almost exclusively by TSGsKMT2DKMT2CFAT1CSMD1BRCA2ATMAPCNF1SETD2NOTCH1CICATRXNOTCH2CREBBPNCOR1EP300ARID1AARID1BMED12TET2BRCA1ARID2TSC2BCORPBRM1SMARCA4DNMT1ALKSETBP1KDM5C

Paper: PMC5180091
